Gene lists read by software from the paper's tables and supplementary files (Rummagene). Names were converted to human gene symbols, whatever the organism studied; row order is not kept.

Genes (84): TRPM1, EWSR1, MMP9, SMAD2, CXCR4, IL1B, EPHB2, KISS1R, CHD4, SSTR2, NF2, PTEN, SYK, KRAS, MDM2, MYCL, FLT4, SET, MCAM, CCL7, CD44, HTATIP2, ITGB3, TSHR, TIMP2, NME1, MMP13, TIMP4, BRMS1, SERPINE1, TNFSF10, GNRH1, CTSK, MMP10, MTSS1, IGF1, FN1, RPSA, HGF, CTNNA1, CDH6, COL4A2, TIMP3, CD82, VEGFA, MTA1, DENR, CXCL12, ETV4, CST7, SMAD4, TP53, NR4A3, RB1, HPSE, MGAT5, TGFB1, APC, CDH1, ITGA7, TCF20, CXCR2, FXYD5, SRC, PLAUR, CDKN2A, MMP3, MMP11, CTSL, KISS1, IL18, PNN, MYC, MMP7, MET, CTBP1, FAT1, METAP2, NME4, FGFR4, CDH11, HRAS, MMP2, RORB
Column: 41467_2023_38750_MOESM7_ESM.xlsx-MDA-MB-231_FAAH_vs_Ø-Gene; 41467_2023_38750_MOESM8_ESM.xlsx-Fig_5e-Gene
Caption: metastasis, we analyzed the mRNA expression of a panel of 84 metastasis-associated genes in MDA-MB-2**3**  Supplementary Data 3

Genes (437): NXPH3, INSYN1, TCEA3, NDRG1, LMCD1, MAP7D1, HOATZ, HGD, SAXO4, PLEKHG2, CCT6A, IFIH1, ARRB2, ZNF770, ULK3, SKA2, GCLC, ZWILCH, ARHGAP1, C6orf141, ITGA6, MBD4, STS, NCOA2, PACS1, FBXO22, HLA-DRB1, LAP3, BNIP3, EMC3, PLEKHG4, PAX2, TUBGCP4, ID1, OAS2, DRD4, GRB14, RSU1, KCNMA1, TRPM7, PRNP, NABP1, WDR38, GAGE1, PSORS1C1, ADORA2A, ANKFN1, TIAM1, CHD2, RSPH1, ZNF595, SORBS2, FRS2, TNFRSF25, MICALL2, RPS6KL1, ZFR2, CTSA, IMP3, FBP1, NIPAL4, COA1, RPL4, RORC, TRIM66, EDARADD, RAD54B, MEF2D, NPHP3, NOS1AP, MPHOSPH6, NEK3, SUPT16H, HEXD, DGCR2, H3C10, CAPZA1, PARP9, EID1, PCLO, S100A1, GREB1L, GTF2IRD2, COL4A5, CSPG4, IFI27, MFAP2, RAB43, SPINK5, ADAMTS15, PEX12, CARNS1, ENC1, THSD4, KIF23, IER3, SEMA3E, DNAAF1, DNAJA4, SPINK14, MYO10, PTPN9, UBE2Q2, HDDC3, LYSMD4, CFAP144, ZSCAN29, PPP1R18, EEF1B2, ARAP1, NRM, ROPN1L, CLU, RNF207, MGP, CD47, CD44, SLC47A1, CBFA2T3, TGFBR1, PLCD3, FNDC3B, MXI1, KREMEN2, PLXNA1, BNIP2, CYBRD1, TUBA4A, KLRG2, TYRO3, CSK, THRSP, FAHD2A, NEIL1, LAMA3, WTIP, KCNQ2, ANP32A, ZBBX, CDH3, HELLS, RNF227, RAB7B, SRARP, RPS2, LHFPL2, ZBED6, MAMDC4, MCRIP1, BHLHE40, ZNF264, CECR2, GM2A, MDK, NTF4, STX17, TICRR, FBXO38, ISG15, CLCN3, SPRYD7, CMTM7, ZDHHC4, INTS1, GBP2, C1orf226, PRC1, TRIM4, MEGF6, RPS3, ALCAM, GNAT3, IFT25, HOMEZ, LMO4, SEC11C, RASL10B, TXNIP, GATA4, ZNF106, STX18, MEIS3, PGAM5, H2AC19, SNX33, RAB6B, PCYT2, PLXNB1, BACE1, CAPSL, RPS17, GYG2, GJC3, RABL3, ROR2, STAT1, POLA1, CLTCL1, PXYLP1, TNRC18, COL4A6, RMI1, CTNNAL1, NATD1, RSPH4A, CYS1, ARHGAP11B, HELZ2, ASTN2, LFNG, ITGB4, CNTNAP2, SLC22A23, RBFOX3, H4C8, SRXN1, SPEF1, HNRNPH1, H2AC13, H1-2, KNSTRN, DOK4, SLC6A4, TNC, HS3ST3B1, NFIB, RPA3, ZNF785, TTC21A, ADM, MORF4L1, ATG4A, MRAS, RNF157, ZFYVE19, MAN2A1, SCUBE2, SULF1, TENM1, ADCK2, COL9A3, FYB2, PRDM11, CXCR4, ELF5, WDR76, SERPINA3, DCAKD, CHLSN, GGCT, PCDHA11, TXNRD1, ICE2, MYO5C, PEX11B, LIPH, DUSP16, PLS3, CLSTN2, ADORA1, FGFR3, NLRX1, GPC1, AGPAT1, SPPL2A, BTBD1, GTF2A2, GTF2IRD1, CFAP184, FLNC, NUSAP1, CAPN1, ATP6V1C1, UPK3B, OASL, YIF1B, TNNC1, RNF7, TBC1D20, GLIS2, ATP10B, RTBDN, CRISP1, ESR1, AZGP1, NTPCR, CDKN1A, KCNH6, P3H1, SFTPA2, RGMA, PPIA, BCL11A, EPS8L2, GGT5, MLF1, TP53BP1, CCDC9, NEU1, HEXA, IGF1R, KLHDC7A, COL12A1, CNTD1, HMGA1, CCZ1, RDH16, VEGFA, RPL24, PDPR, CCND3, DUT, CDC20B, JDP2, ADAP1, RUNDC3A, B3GNT3, ASPH, PALM3, DYRK3, SNRPN, RNPEP, ZMYND8, IVD, CYB5A, PRR29, CD36, PLEKHG4B, VDAC1, PCLAF, FAM111A, ZNF117, ANXA6, ARFIP2, PSPH, NEDD4L, SMIM19, SPMAP2, GPR156, SNX9, DOCK8, FAM120AOS, OBSCN, GTF2E1, FIGNL1, PHLDB2, AOPEP, H6PD, MANEAL, FANCI, ISG20, HRAS, MPI, PLEKHB2, CLK3, LRRN3, MAN2C1, NNT, ARHGAP11A, PROCA1, PLA2G4C, GAGE12F, AMIGO3, DERL3, OVGP1, ZMAT4, SP110, FABP6, ZBTB12, LRATD2, TRAPPC13, TENM3, CCDC14, TSPAN4, ATP9A, LAMB1, POLG, DIPK2A, PLCXD2, SERPINH1, ELOVL5, LHB, USP18, ZNF609, LRRC23, DIO1, TMEM8B, PIF1, ARMCX5, AGFG2, THBS1, RANBP3L, RNF43, FAM219B, ZDHHC13, PPP1R3F, TMEM108, LRIG3, GAGE13, JMJD7-PLA2G4B, SEC11A, BCAM, PKP2, PIGB, TIMP3, CAPN13, SHROOM3, ADAM22, ATP7B, ARHGAP31, LCMT2, CYP2B6, TFF3, HNRNPK, MTRR, ZKSCAN2, TNFSF13, CEP97, PYGO1, SYNC, ZNF778, VPS39, ABHD14B, RCN2, NCALD, MYEF2, NGRN, PNPLA4, PCBD2, DNAJC4, ANKRD29, CHST14, ARHGEF17, NEK9, PSMA4, ATXN1, COMMD4
Column: 41467_2023_38750_MOESM8_ESM.xlsx-Fig_5a-Unnamed_0; 41467_2023_38750_MOESM8_ESM.xlsx-Fig_5b-Gene

Paper: PMC10229544
